Source: Rummagene, which extracts columns of genes from supplementary tables. Genes are given as human symbols even where the study used another organism, and not in the table's order.

Genes (6): CD40, IFNG, PRF1, TGFB1, VEGFA, VTCN1
Column: 41467_2025_65945_MOESM1_ESM.pdf-3-CCL5

Genes (17): CCR4, CCR6, CD19, CD27, CD4, CD44, CD5, CD80, CD86, CXCR3, IL7R, KLRB1, MRC1, NCR1, PTPRC, SDC1, SELL
Column: 41467_2025_65945_MOESM1_ESM.pdf-38-Antibodies

Paper: PMC12623502
